Paper: PMC6596324
Source: Rummagene, which extracts columns of genes from supplementary tables. Genes are given as human symbols even where the study used another organism, and not in the table's order.

Column: Data_Sheet_1.docx-0-Target
Caption: (Thermo Fisher Scientific, Waltham, MA, United States) were ordered with different dyes according to **Supplementary Table 1**  Click here for additional data file
Genes (12): ACTB CAMP CCL4 IFIH1 IRF1 IRF7 LITAF MX1 NOS2 SOCS1 STAT1 TLR3

Column: Data_Sheet_1.docx-1-Target
Caption: (Thermo Fisher Scientific, Waltham, MA, United States) were ordered with different dyes according to **Supplementary Table 1**  Click here for additional data file
Genes (11): CAMP CCL4 IFIH1 IRF1 IRF7 LITAF MX1 NOS2 SOCS1 STAT1 TLR3
